Gene lists read by software from the paper's tables and supplementary files (Rummagene). Names were converted to human gene symbols, whatever the organism studied; row order is not kept.

Genes (12): CCL13, CXCL11, CCL4, CXCL10, CCL5, IL5, CCL17, CXCL8, IL6, CCL3, VEGFA, CCL11
Column: res-0083-0036-s01.docx-1-Unnamed_0
Caption: COPD, n = 49. The baseline demographics of all subjects are presented in table **1**  Supplementary Material  Click here for additional data file

Paper: PMC3417284
